Paper: PMC7985200
Gene lists read by software from the paper's tables and supplementary files (Rummagene). Names were converted to human gene symbols, whatever the organism studied; row order is not kept.

Column: 41392_2021_Article_491.nxml--Hallmarks
Caption: instance, serum-free medium can assist in isolating GSCs from tumor tissue and maintaining GSCs stemness.4**1**  Common hallmarks in GSCs isolationCD133CD15ITGA6A2B5CD44ALDH1NestinCD36CD9IL6RCXCR4
Genes (9): ALDH1A1, CD36, CD44, CD9, CXCR4, FUT4, IL6R, ITGA6, PROM1
